Source: Rummagene, which extracts columns of genes from supplementary tables. Genes are given as human symbols even where the study used another organism, and not in the table's order.

Genes (422): ABCA1, ABHD12B, ABLIM1, ABRA, ACE2, ACTA1, ACTA2, ACTC1, ADA, ADAMTSL4, ADCY2, ADGRF4, ADSS2, AGBL1, AGL, AK1, AKAP6, ALDH1A1, ALDOA, ALOX12B, ALPK2, ALPL, AMPD1, ANK1, ANKRD1, ANKRD2, ANKRD23, APOBEC2, APOC1, AQP4, ARHGAP31, ARNT, ARPP21, ART3, ASB11, ASB2, ASB5, ATP12A, ATP2A1, ATP2A2, BTC, C10orf71, C19orf12, C4BPA, CA3, CACNA1S, CACNA2D1, CACNB1, CACNG1, CACYBP, CALML4, CAMK2A, CAMK2G, CAP2, CAPN3, CAPN5, CASQ1, CASQ2, CAV1, CAVIN4, CCDC190, CCDC80, CD74, CDHR1, CELSR2, CERS4, CFL2, CHADL, CHCHD10, CHST1, CHST4, CILP, CKM, CKMT1B, CKMT2, CLTCL1, CMYA5, COBL, COL1A2, COL2A1, COL3A1, COL6A2, COLQ, COQ8A, CORO6, CPXM1, CRISP3, CRYAB, CSRP3, CTNNA1, CTNS, CYB5R1, DCUN1D2, DDIT4L, DDOST, DHRS7C, DKK4, DNAJA4, DNASE1L3, DOK5, DOP1B, DSG3, DTNA, DUSP1, DUSP26, DUSP29, DUSP3, DYSF, E2F2, EDAR, EFNB1, EFTUD2, EGF, EHBP1, EIF3D, ELF3, EN1, ENO1, ENO2, EPDR1, EPS8, ESYT3, ETV1, EXTL1, FAM3D, FBP2, FBXO30, FBXO40, FGF1, FHL3, FHOD1, FILIP1, FITM1, FLG2, FLNC, FNDC5, FOS, FOSB, FTSJ3, FXR1, FXYD1, GALNT17, GGH, GHR, GMPR, GPD1, GPLD1, GRB10, GRIN2C, HAL, HDLBP, HHATL, HJV, HOXA5, HOXC8, HSPB6, HSPB7, HTR2B, HTRA1, IFFO1, IGFBP6, IL38, INPP5J, ITGB1BP2, ITM2C, JDP2, JPH1, JPH2, KAZALD1, KCNJ8, KERA, KIDINS220, KIF21B, KLHL31, KLHL33, KLHL34, KLHL40, KLHL41, KLK5, KPLCE, KRT16, KRT32, KRT4, KRT75, KRT82, KRT84, LASP1, LDB3, LDLRAD4, LIMCH1, LMO7, LMOD2, LMOD3, LOX, LPCAT2, LRRC2, LRRC20, LRRC39, LYG1, MACF1, MACO1, MAL, MAPK12, MASP1, MB, MC3R, MED18, MEF2C, METTL21C, MFAP4, MLIP, MLLT11, MMP27, MN1, MSS51, MT-CO1, MYBPC1, MYBPC3, MYBPH, MYF6, MYH1, MYH4, MYH7, MYH7B, MYH8, MYL1, MYL11, MYL3, MYL4, MYL6, MYL6B, MYLK2, MYLK4, MYO18B, MYOM1, MYOM2, MYOM3, MYOT, MYOZ1, MYOZ2, MYOZ3, MYPN, NCCRP1, NDRG2, NEB, NES, NEURL1, NEXN, NFKBIZ, NID2, NIPSNAP2, NLRP10, NME2, NMRK1, NOL3, NRAP, NT5C1A, NUCKS1, NUCLEOLIN, OBSL1, OGN, OLFM3, P3H2, PACSIN3, PADI2, PADI4, PARD6B, PARVA, PDE4DIP, PDGFRL, PDIA6, PDLIM3, PERM1, PFKFB1, PFKM, PFN2, PGAM2, PHKG1, PINK1, PITX2, PKDCC, PKIA, PLA2G2A, PLA2G2F, PLA2G3, PLA2G4F, PLAAT1, PLB1, PLEKHM2, PLK2, PLN, PNPLA1, PON2, POPDC3, PPL, PPM1J, PPP1R12B, PPP1R3A, PPP1R3B, PPP1R3C, PPP2R3A, PRKAB2, PRKCQ, PROB1, PRPF8, PRSS12, PRUNE2, PRXL2A, PSCA, PSTPIP2, PTK7, PTP4A3, PTPRQ, PYGO1, RAPSN, RBM6, RGS5, RNF157, RPL10A, RRAD, RRAGD, RSPO3, RTN2, RTN4, RYR1, RYR3, S100A1, SACK1A, SCN1B, SCN4A, SCNN1B, SCNN1G, SDR42E1, SERPINA12, SERPINA3, SERPINB7, SERPINE2, SFRP2, SGCA, SGCG, SH2B2, SLC12A6, SLC16A10, SLC16A3, SLC24A4, SLC25A4, SLC26A4, SLC43A2, SLC5A1, SMARCD3, SMCO1, SMPX, SMTNL1, SMYD1, SNTA1, SOBP, SPARC, SPARCL1, SPATA1, SPEG, SPINK9, SPTB, SRL, SRPK3, SSPN, SSTR2, ST6GAL1, ST6GALNAC4, STAC3, STK24, STRA6, SUSD2, SVIL, SYNC, SYNPO, SYNPO2, SYNPO2L, SYPL2, TAGLN3, TBX2, TCEA3, TCF15, TGM2, TGM6, TIMP1, TINAGL1, TMEM182, TMEM38A, TMOD1, TMOD4, TNNC1, TNNI1, TNNT3, TPM3, TRDN, TRIM26, TRIM54, TRIM63, TRIM7, TRMT13, TSTD2, TTLL7, TUBB4A, TXLNB, UBAP1L, UBE2D2, UCP2, UNC45B, USP13, VGLL2, VIM, VLDLR, VWF, XDH, XIRP1, XIRP2, YBX3, ZBTB16, ZC3H12A, ZFP36, ZNF106, ZNF385D
Column: ECE3-10-1180-s003.xlsx-Table_S8-Unnamed_9
Caption: 12,070 annotated ENSEMBL genes (11,223 rabbit genes and 847 mouse genes) (Tables S6 and **S7**)  Click here for additional data file

Paper: PMC7029059
